Paper: PMC13780159
Gene lists read by software from the paper's tables and supplementary files (Rummagene). Names were converted to human gene symbols, whatever the organism studied; row order is not kept.

Column: v1.xml-Table_1-Gene
Genes (14): ACE2, DPP9, FGF21, FOXP4, GCKR, HFE, IL6, LZTFL1, MBOAT7, PEMT, PLXNA4, PNPLA3, TLR9, TM6SF2

Column: 12879_2026_14200_MOESM1_ESM.pdf-0-Gene
Genes (6): ACE2, FGF21, FOXP4, IL6, LZTFL1, PLXNA4
